Paper: PMC9700932
Gene lists read by software from the paper's tables and supplementary files (Rummagene). Names were converted to human gene symbols, whatever the organism studied; row order is not kept.

Column: 12864_2022_8958_MOESM2_ESM.xlsx-Adrenal-Unnamed_3
Caption: excision pathway was over-represented in the adrenal glands, hypothalamus, and liver tissues (Additional file **2**)  Additional file 2: Table. Biological pathways enriched from potential functional variants associated with feed efficiency by tissue
Genes (10): GTF3C1 STX4 LNPEP HERC6 PARP2 RAD50 UBR1 GTF3C5 PILRA BDP1

Column: 12864_2022_8958_MOESM2_ESM.xlsx-Muscle-Unnamed_3
Genes (10): STX4 HERC6 XRCC1 BDP1 LNPEP GTF3C5 GTF3C1 UBR1 PARP2 PILRA

Column: 12864_2022_8958_MOESM2_ESM.xlsx-Pituitary-Unnamed_3
Genes (7): PARP2 PILRA LNPEP UBR1 HERC6 XRCC1 STX4

Column: 12864_2022_8958_MOESM2_ESM.xlsx-Significants_Genes-Unnamed_1
Genes (11): UBR1 XRCC1 LNPEP STX4 PARP2 RAD50 HERC6 GTF3C1 BDP1 PILRA GTF3C5

Column: 12864_2022_8958_MOESM2_ESM.xlsx-Complete_Information-Unnamed_4
Genes (6): PARP2 PILRA STX4 LNPEP HERC6 UBR1
